Paper: PMC12075585
Source: Rummagene, which extracts columns of genes from supplementary tables. Genes are given as human symbols even where the study used another organism, and not in the table's order.

Column: 41598_2025_Article_1185.nxml-Table_1-The_CAF-related_genes
Genes (84): ADAM12 ADAMTS2 AEBP1 ANGPTL2 ANTXR1 ATP8B2 AXL BGN C1R C1S CALD1 CCDC80 CD93 CDH11 CMTM3 CNRIP1 COL15A1 COL18A1 COL1A2 COL3A1 COL5A1 COL5A2 COL6A2 COL6A3 COL8A1 CTSK DCN DDR2 DPYSL3 EFEMP2 EMILIN1 FAP FBN1 FBXL7 FERMT2 FIBIN FNDC1 FRMD6 FSTL1 GAS1 GFPT2 GLIS2 GLT8D2 GNB4 GPC6 HEG1 HTRA1 ITGA5 KCNE4 LUM MITF MMP2 MXRA5 MXRA8 NUAK1 NXN OLFML2B OSMR PDGFRB PECAM1 PLEKHO1 PRRX1 PTPRM PXDN QKI RAB31 SDC2 SERPINF1 SERPING1 SNAI2 SPARC SPOCK1 SULF1 TCF4 TGFB1I1 THBS2 THY1 TIMP2 TSPYL5 TUBB6 VCAN VEGFC VIM ZNF521
